Paper: PMC11239732
Gene lists read by software from the paper's tables and supplementary files (Rummagene). Names were converted to human gene symbols, whatever the organism studied; row order is not kept.

Column: 281_2024_Article_1010.nxml-Table_1-Unnamed_0
Genes (7): CLC, LGALS1, LGALS16, LGALS3, LGALS4, LGALS8, LGALS9
